Paper: PMC9796938
Gene lists read by software from the paper's tables and supplementary files (Rummagene). Names were converted to human gene symbols, whatever the organism studied; row order is not kept.

Column: JMP-51-329-s001.xlsx-Sup_Table_3-Supplementary_Table_3_Causal_Networks_-_Female_IUGR_Chow_versus_Female_CON_Chow
Caption: identified 447 of these genes were expressed in our baboon renal biopsy samples (Table **S1**)  Appendix S1  Click here for additional data file
Genes (89): ALYREF, BMAL2, BTF3, CCND1, CCNE1, CEBPA, CEBPB, DDX5, DMTF1, E2F1, E2F6, ESRRA, FOXF2, FOXN1, FOXO3, FOXP3, FUBP1, GABPB1, GFI1B, GTF2E2, HDAC5, HELLS, HIF1A, HNF1A, HNF4A, HOXA10, HOXB5, HOXB7, HOXB8, HOXC5, HOXD3, IRF2, KAT6A, KDM5A, KLF4, LAMTOR5, MAX, MED16, MED24, MLXIP, MNT, MSL3, MTBP, MXD4, MYC, MYRF, NACC2, NF1, NOLC1, NSD2, NUCKS1, PAX6, PHF1, PIAS1, POU2F2, PPARGC1A, PRKDC, PTEN, RAF1, RALBP1, RB1, RNF112, RRP1B, SATB2, SIN3B, SMAD1, SMAD5, SMARCA5, SMARCB1, SOX5, STOX1, SUPT6H, TAF6, TAF9, TFCP2, THRB, TP53, TRIM27, TRIP4, UXT, XRCC5, YY1, ZNF132, ZNF141, ZNF224, ZNF274, ZNF354A, ZNF426, ZSCAN26

Column: JMP-51-329-s001.xlsx-Sup_Table_6-Supplementary_Table_6_Causal_Networks_-_Male_IUGR_Chow_versus_Male_CON_Chow
Caption: identified 447 of these genes were expressed in our baboon renal biopsy samples (Table **S1**)  Appendix S1  Click here for additional data file
Genes (43): BDP1, BRF2, CKAP4, CSNK2B, DAXX, DYNLT3, E2F4, ELK1, ERCC6, ESRRB, FOXD3, GABPA, HIPK3, HNF4A, HOXC8, JARID2, MEIS1, MYBL2, MYCN, NFATC2, NFE2L2, NFE2L3, NR3C1, NSD2, PARP1, PAWR, PPARD, PSEN1, PSMC3IP, PTTG1, SNAPC1, SNAPC2, SNAPC3, SNAPC4, SNAPC5, SOX12, SREBF1, TFAP2A, TFAP2C, TFEC, TP53, ZBTB46, ZFPM2

Column: JMP-51-329-s001.xlsx-Sup_Table_11-Supplementary_Table_11_Causal_Networks_-_Female_CON_HFCS_Diet_versus_Chow_Diet
Caption: identified 447 of these genes were expressed in our baboon renal biopsy samples (Table **S1**)  Appendix S1  Click here for additional data file
Genes (171): AEBP1, AHR, APOE, AR, ASCL1, ASXL1, ATF2, ATF4, BMAL1, BMAL2, BRD8, BTF3, CALR, CBFB, CDK6, CEBPA, CEBPB, CLOCK, CREB5, CREBZF, CTNNB1, DEAF1, EBF1, EGR1, EN1, EN2, EOMES, EP400, EPAS1, ESRRA, FBXW7, FOS, FOSL2, FOXA2, FOXA3, FOXO1, FOXO3, FOXO4, FOXP3, GABPA, GATA4, GTF2E2, H2AZ1, HAND2, HDAC3, HDAC5, HMGA1, HNF4A, HNF4G, HOXB5, HOXB7, HOXB8, HOXC5, HOXC8, HOXD3, ID1, ID4, IGF2BP1, JUN, JUNB, KDM1A, KLF15, KLF16, KLF5, LHX6, LPIN1, MAZ, MED1, MED13, MED14, MED16, MED24, MEF2D, MEN1, MKX, MLX, MLXIPL, MRTFA, MSL3, MSX2, MYC, MYOCD, MYRF, NACA, NANOG, NCOA1, NCOA2, NCOR1, NEO1, NEUROD1, NEUROD4, NEUROG3, NFATC4, NFE2L2, NFIL3, NFIX, NFYA, NKX2-1, NR0B2, NR1D1, NR1H2, NR1H3, NR1H4, NR1I2, NR1I3, NR3C1, NR4A1, NR4A3, NRIP1, NUCKS1, ONECUT1, PARP2, PER3, PIAS1, PLAGL1, PML, POU2F2, PPARA, PPARD, PPARG, PPARGC1A, PPARGC1B, PRMT5, RCOR1, RFXANK, RNF112, RUNX2, RUVBL2, RXRA, SCX, SIN3A, SIN3B, SMAD1, SMAD3, SMAD7, SMARCA5, SMARCB1, SOX9, SP2, SPDEF, SRA1, SREBF1, SREBF2, STAT1, STAT3, STAT5A, STAT6, SUPT6H, TAF9, TBX5, TCF7L2, TFAM, TFE3, THRA, THRB, TP53, TRIM27, TRIM28, TRIP4, TWIST2, USF1, YY1, ZBED6, ZBTB20, ZBTB7B, ZNF132, ZNF141, ZNF274, ZNF335, ZNF354A, ZSCAN26

Column: JMP-51-329-s001.xlsx-Sup_Table_14-Supplementary_Table_14_Causal_Networks_-_Female_IUGR_HFCS_Diet_versus_Chow_Diet
Caption: identified 447 of these genes were expressed in our baboon renal biopsy samples (Table **S1**)  Appendix S1  Click here for additional data file
Genes (36): AATF, ATM, COPS5, CREB5, CRTC2, CRTC3, DYNLT3, E2F6, ESR1, FOXP3, GATA4, HIRA, HOXA9, HSF1, HSF2, MAX, MNT, MTBP, MXD4, MYBL2, MYC, NAA15, NFKB2, PRMT1, PTEN, RRP1B, RSF1, RUNX3, SETBP1, SETX, SMARCA4, TAL1, TCF3, VAV2, XRN2, ZNF281

Column: JMP-51-329-s001.xlsx-Sup_Table_17-Supplementary_Table_17_Causal_Networks_-_Male_CON_HFCS_Diet_versus_Chow_Diet
Caption: identified 447 of these genes were expressed in our baboon renal biopsy samples (Table **S1**)  Appendix S1  Click here for additional data file
Genes (81): AJUBA, AR, ARID1B, ARID4A, ARID4B, BAG1, BARX2, BTG2, CBFA2T3, CCND1, CDK2AP1, CDKN2A, CREB1, CREM, EGR1, ELF5, ELK1, ELK4, FOS, FOXL1, FOXL2, FOXO1, FOXO3, FOXO4, GSX2, HDAC4, HIF1A, HNF4A, HOXA4, HOXD1, HOXD4, HOXD8, HR, ID2, ID3, IKZF1, ILF3, IPMK, MECP2, MED17, MRTFA, MYC, MYRF, NCOA1, NFE2L2, NKX3-1, NME2, NR1H4, NR3C1, NSD2, NUPR1, PARK7, PGR, POU4F3, PRAME, PRC1, PRDX1, PRMT1, PROX1, PUS1, RARA, RBPJ, RNF6, SIPA1, SIRT6, SMAD3, SMAD4, SOX11, SPDEF, SREBF2, SRF, STAT3, STAT6, STOX1, TEAD2, TFEB, TP53, TP63, TRIM16, UBE2D1, WT1

Column: JMP-51-329-s001.xlsx-Sup_Table_20-Supplementary_Table_20_Causal_Networks_-_Male_IUGR_HFCS_Diet_versus_Chow_Diet
Caption: identified 447 of these genes were expressed in our baboon renal biopsy samples (Table **S1**)  Appendix S1  Click here for additional data file
Genes (51): CEBPD, DYNLT3, EGR2, ELF5, ERCC6, ESRRA, FOXC1, FOXO6, GLI1, GRIA2, GTF2E1, GTF2F1, GTF2F2, HIF1A, HIVEP2, ID2, ID3, IRF8, KLF10, KLF2, KLF4, MSGN1, MYB, MYRF, NFATC2, NOTCH4, NR3C1, NSD2, NUPR1, PAG1, PARP1, PAWR, POU4F1, PPARA, PPARD, PPARGC1B, PTTG1, RUNX2, SIRT1, SMAD3, SOX2, TAL1, TCF12, TCF3, TP53, TP73, TRIB3, TRIM63, VSX1, XBP1, ZNF503
